Paper: PMC11776558
Gene lists read by software from the paper's tables and supplementary files (Rummagene). Names were converted to human gene symbols, whatever the organism studied; row order is not kept.

Column: ijn-20-991.nxml-Table_2-Formulations
Genes (11): ATP5PF, F10, F11, F12, F2, F3, F5, F7, F8, F9, MAMLD1
